Source: Rummagene, which extracts columns of genes from supplementary tables. Genes are given as human symbols even where the study used another organism, and not in the table's order.

Genes (626): GPC3, SERPINA6, RBPJ, PTOV1, FRZB, NSMCE3, UPF3B, FMR1, KIF5A, RBCK1, SYNJ2BP, NEUROD4, BCLAF1, EDN1, CAND1, GABARAPL1, REST, SNRK, PIGG, CNBP, CACNA2D1, NPBWR1, NFYB, OTX2, EEF1A1, CUX2, MED26, ATAD2, SOX11, ADCY3, RHO, TNF, SMO, FBXW7, MED1, TGFBR2, ID2, RPL21, MAML1, NHERF2, MAP2K1, SMAD1, CTNNB1, ADRB2, ADAMTS7, BHLHE40, SPRY2, NOC3L, EIF2AK3, PLAC1, FOXC2, RPRD1B, HADHA, RBBP8, RPA2, MYOC, PRKCE, SMYD2, EAF1, NIF3L1, SMAD3, PITX2, FOXM1, FGF20, PUF60, CRIPTO, TBX4, SOX9, KLF4, REG3A, NHERF1, MYOCD, TFAP2C, LMO3, DCLK1, GRP, HMGA1, MET, APBB1, RPS6KB1, E2F2, CST5, GTPBP4, HGF, IRX5, EYA2, PROX1, HDAC4, SHH, MYT1L, MMP9, PTH1R, IFNG, WNT3A, UBA3, EPCAM, RRAD, BDNF, STAM, TNFSF12, CXCL12, BRCA1, LMNA, CREB1, HNRNPL, NID1, GLI3, DGCR8, SMAD7, PRMT5, MED15, FGF2, GFUS, MAG, CDH2, TNNT2, KLF2, STK11, NOTCH1, ADCY2, GLIS2, EFNA4, AGO1, HBP1, CLEC16A, CD38, HEY1, COMMD3-BMI1, PPARGC1B, RBL1, TFDP1, SRRT, ARHGEF12, BMP7, DAPK3, DRAM1, NR4A3, BARX2, THRAP3, PLN, TRIM72, GNAZ, ABCB4, RAMAC, TWIST1, MYL11, SMAD4, GLI2, NPR1, LIF, EPO, POLR2A, PML, HIF1A, ARID5B, AANAT, MYOG, BMI1, BMP6, RB1CC1, GABARAP, RARG, ELOA, APC, PMS2, RUNX2, MAPK8IP3, GNG7, HNF1A, ETV1, E2F5, LHX2, IGF1R, RGCC, MECOM, NFASC, WNT1, SNAI2, SNF8, OSBP, ARID3A, AVPR1B, RNF20, STAMBP, RAC1, AVP, PPIF, ANK2, MAPK1, TFF2, FOXA1, EGLN1, HNRNPA2B1, COMMD1, PTGES, PAX1, NRG1, SMARCA4, SP4, CD40LG, EGF, FOXO1, ADCYAP1, YY2, EGFR, HUNK, MDFI, RBM14, FOXP1, MUC1, IL1B, NQO2, THRB, AGO4, NTRK2, SPI1, PAX3, PLD1, NOG, SRXN1, ZFHX3, AXIN1, TBX20, CCNDBP1, MST1R, WASHC1, ERBB2, TBPL2, EYA1, FUBP1, TOB2, NR6A1, IRX4, IHH, EIF4H, IAPP, ZNF217, CPE, JAG1, TCOF1, BMP4, BCL6, INHBA, FADD, EBF1, AIF1, MRTFA, DDX17, ESR1, BHLHE41, PPP2R5A, PAX6, FGFR1, KRT10, ATP8A2, SIX5, GJB2, RHOA, IGFBP5, CAMK2N2, PLEKHO1, IGF1, CSDE1, STK38, LAMC1, ATIC, STAM2, TET2, FOXO6, PIAS1, SCG5, EHMT2, CDK8, FGF1, NFATC4, ASCL1, RPS14, PPP1R3G, URGCP, NOTCH3, TYSND1, MITF, GSX2, SP1, YAP1, PRDM5, NFATC3, UBE3A, CDC25B, CREBBP, WNT7B, BOC, AQP7, GNA12, AGT, CCND1, GNAQ, SPRY1, PKD1, IL4, FOXC1, CALCOCO1, GNPAT, KLF9, PRDM2, ABL1, HNF4A, EDF1, GFRA1, SS18, OMG, SIX2, RUNX3, GFI1B, CRYAB, KCNJ12, PTPRT, GHRL, YWHAG, EFNA2, ZIC3, CDX2, TCF4, SLC26A1, PRAG1, PTTG1, MSTN, NOSIP, MTA1, PRKCB, POU5F1, MAP3K3, ERBB4, EHD3, BCAS3, IL11, RPL15, PTPRU, CSNK2B, APP, FOS, SDC3, PYCR2, RB1, CASR, SRPK3, NANOG, CDK20, RPLP2, SETD7, DTX2, NR2E1, NOD2, PGR, DPH1, NHLH2, TCF3, CIRBP, NME1, GRB2, SMPD1, STAU1, PSEN1, PRKCH, PPARG, HIC1, SLC4A5, LNX2, CDKN1A, USP36, DMRT1, IGF2, PDGFRA, HBEGF, RGS19, NR2C2, AP1M1, LDLR, GNL2, PTEN, SIX1, TRIM65, TAF7L, ID1, ERBB3, PITX1, SCX, GMNN, TBX1, EYA3, GATA4, MIF, FBXO31, RASSF1, ZFPM2, LEF1, GLI1, IL5, ACTC1, SYVN1, CALR, CGGBP1, ATE1, RETNLB, IKZF1, CEBPA, NOTCH2, PURB, NKX2-5, AHNAK, ZMIZ2, RBL2, CHL1, LIN28B, STAT5A, ILKAP, AMD1, GUSB, CD164, KLF5, SFRP4, GATA3, SPAST, HMGA2, SOX1, GLUL, IL2, WNT9B, ATN1, CASP1, HDAC5, HRAS, GNG13, GREM1, CD47, TGFB1, YBX3, MTOR, VTCN1, HSPG2, FGF9, PKM, HOXA9, CAVIN1, CDC42, ALX4, WT1, SDR9C7, KIT, CCND2, HTT, FZR1, PRKCI, RGS4, EFNA3, GDF2, SMAD2, PBX1, GLIPR1, CLCN5, SRPK2, ZBTB14, NOTCH4, TSHZ3, SOX6, POU4F2, ERG, TMEM8B, RBMS3, CTR9, CCL2, STX2, AGO3, ADAM10, PABPN1, TP73, FLT1, SF1, PDGFC, PAFAH2, ROBO1, PRKN, ACVRL1, GKN1, JAK2, FN1, EFNA5, NCOA5, TGFBR1, SMARCD3, WASF1, TRPC6, SMARCE1, MIB1, CCNT1, WNT4, BMP2, PAX2, STAT3, NR3C1, PRKCA, OXT, CEBPB, TIMM50, SOX2, CDK9, NACA, DKK1, MFGE8, JUN, PTF1A, TRIM71, FHOD1, GPC1, SLC9A6, BMP10, BTG2, TGFB2, BHMT, HES7, NCK1, DICER1, APLNR, IL22, COMP, MCF2L, TF, RPLP0, GABRG2, HDAC1, TP53, ARHGEF1, OTX1, AK1, NCOA1, NME2, ISL1, FBXO4, NKX2-1, FAIM, DDX5, CDC45, SCLY, RNF31, MAPK14, CHADL, STAT5B, VGLL3, AKIRIN2, WASHC5, PTPRF, PIK3CA, KDM5A, PTPRCAP, TRAM2, LTBR, TBX18, CDKN2A, SOX3, CTSB, SIRT1, KRT71, SOX7, BRD2, NASP, SMARCB1, EVA1C, MESP1, KDM4C, DRAP1, KMT2A, PRKCG, TBXT, MEMO1, ICAM1, CDKN1B, TEAD1, ENTPD5, NKX3-1, RXFP1, EOMES, ALK, STIL, AZIN1, FST, MYC, AVPR1A, TBX19, KDM5B, KAT5, CBX4, EPHB4, PELP1, DAXX, NRXN1, ARMCX3, RPS20, PLSCR1, VENTX, SRFBP1, MYOD1, MNAT1, RAC3, GTF2I, HSD17B13, IRS1, EP300, NF1, IQGAP1, NEUROD1, PLAT, CRTC2, AZGP1, HSPA9, MYH6, STK38L, GATA6, RBMS1, ZG16B, AKIRIN1, DACT3, POU4F1, CUL1, LRRN1, NEUROG3, RPL23A
Column: 13072_2017_126_MOESM4_ESM.xlsx-IPA_upstream_regulators-Upstream_regulators
Caption: a specific response to the toxicological stress of the compounds (Additional files 3 and **4**)  Additional file 4. A Microsoft Excel spreadsheet that contains all the DMRs and IPA output for 5AC

Genes (624): CYP3A4, LEF1, NAB1, PRKDC, PSME3, ASCL1, IGFBP5, EDF1, USF2, NEUROG3, INSM1, THRB, NKX2-1, CCN5, EGF, MEOX1, PPARD, BCAN, HDAC5, MUC1, CSF2RB, DMP1, NEUROD1, HOXA9, GSC, NKX3-1, SLC16A3, CAV1, AHNAK, ELK1, BDKRB1, BRD1, RGS19, PTPRCAP, KDR, BDNF, ANPEP, EFNA4, MBTPS1, LHX1, ESRRB, SS18, ADM, LIN28B, BCL11A, STAT5A, IL2, MEF2D, ATP1A2, PTPN1, RBFOX2, CDK5R1, SIX4, CD5, INS, GABPB1, EYA3, PLN, HOXC9, CAV3, NR2F2, C5, KDM8, SAMSN1, C3, DMBT1, PCSK2, STAU1, RUVBL1, LRRC32, HES3, IL5, RPS6KB2, TGFA, SERPINB7, FGF20, MAP3K20, SBDS, SOX2, GNE, GTF2F2, FLT1, HTT, ASXL2, GATA1, KMT2A, DAND5, IGF1R, HNRNPL, PITX2, SPRY1, HEY1, TGFB2, OSBP, POU4F1, ERBB2, CREB1, BCL11B, ADCYAP1, RHOJ, TBPL2, GFRA1, TET2, NRTN, GLI1, FKBP4, HLA-A, FBXW8, MDFI, LTBR, H1-3, IL3RA, AKIRIN1, INSR, ELOVL2, FN1, PDE4D, HIF1A, CD99, DMRT1, WNT4, NCOA6, ACVRL1, SOX3, WT1, BMP10, TEAD4, NRG2, CDKN1B, MAPK14, HDGF, PRMT5, ZNF652, KCNIP3, EMX2, FZD2, CCN1, DUSP14, HEY2, CD300LF, RNF2, CDK2AP1, ESRRA, RBPJ, PAX2, NPY, PPARGC1A, SQSTM1, COL4A1, PRDM8, MDK, APP, LRRC8C, KRIT1, GLDN, VIM, DGAT2, ATG7, OSM, IGF1, ANGPT2, LRP5, LIF, POU5F1, ZNF608, OTX1, PTPRA, TAF3, PTPN23, SF1, FGFR2, NR4A1, COP1, PRKCB, SOCS7, CSNK2A2, GBX2, NR0B2, MERTK, ATF4, SMAD3, CTR9, ARHGDIG, GATA6, DCN, EIF4E, MBP, RHO, EBI3, CSF2RA, DRAM1, WNT7A, PRKAG3, FGF2, MYOD1, MBD3, ERG, GLI2, STAT1, ANGPT1, LTBP1, NBR1, PLAT, TAPBP, SUMO2, SELL, MSTN, SLC9A6, MET, CEBPA, SPINT1, SIAH1, VTN, MAPK7, FMR1, FOXD1, GFI1, FANCC, ACSL5, ZC3H8, SETD3, DOCK8, ABCB11, H1-5, FOXA2, CLTRN, HNRNPA2B1, CDK10, STAT3, SPIB, ANXA7, ABCC8, HDAC1, TAF7L, DKK1, SP1, PKD1, GJC1, TNFAIP2, TGFB1, MRAS, ELAVL2, NKX3-2, MAPK1, CNTF, RBP4, SIX2, CSNK2A1, CCL5, CCL2, PML, VAX2, TFR2, EFNA5, LPL, FAS, EOMES, VEGFA, FZD9, LEP, ZNF521, GRIN2B, PSG1, ESR1, MESP1, PTF1A, PCGF1, HPSE, A2M, SPDEF, E4F1, SERTAD2, PAX6, HES1, NOG, SMTNL1, CBFA2T3, NANOG, NID1, SALL4, OBP2B, ITGAL, UBP1, FOXO1, GNB2, TNF, ESRRG, OTX2, S1PR1, LEO1, NRXN1, HOXC6, MAP2K6, IFNG, HSD11B1, NKX2-3, HMX2, MKNK1, WNT3A, AGT, ZFHX3, BMPR1B, COL7A1, LRP1, MGAT5, FOXN4, CD40LG, SIX1, SATB1, BMPER, FGF23, NR3C1, LAMTOR3, NR1I3, REL, HGF, HSPA4, CYP2R1, SPINT2, PHLPP1, PSEN1, MYT1L, GCM1, CLCN3, RGCC, MPZ, INHBC, SFPQ, NRCAM, RETN, MAPK8, LYPD6, COL1A2, BMP2, WNT1, DES, MYC, EFNA2, RGS1, HSPB2, PRMT6, SUMO3, PTPRJ, IKZF1, CD38, FSHB, GNB1, ATN1, PSMD6, ASF1A, SASH1, PIGG, FEZF2, TCF7, ACACA, CBX2, ID2, MTPN, TAF4B, SMAD4, AQP11, CGGBP1, SYNJ2BP, RUNX2, BHLHE40, SART1, CDX2, FOXP1, GREM1, FOXO3, DLL1, DMD, NCOA1, WNT9B, EBF1, MAP4K4, ATF1, KLF6, FOSB, MYB, MAPT, RAC2, ARNT, KREMEN2, PUF60, LHX5, CTNNB1, TSHZ3, TYRO3, SDC3, LHX8, IRS1, JUN, SMARCA2, NFATC2, APOA1, EGR1, MBD2, SMARCC1, PDGFA, MED13, ARID1A, SRGN, ZNF335, ATOH7, FADD, GLIS3, SMYD2, TBX1, UCP2, THPO, RBM14, SNAI1, CREBZF, ID3, BHLHE41, ZC3H14, PTH, GMNN, ITIH4, BRD2, ELF5, DTX2, GALNT6, CTBP1, PSMC5, PAX5, ETV6, RHEB, FOXF1, RUVBL2, TP53, RETNLB, SNAI2, MYCN, KLF10, HPGDS, IRS2, ATP6AP2, POU4F2, MAG, DUSP1, FOXC2, PSMA2, CAST, EP300, BHMT, IL1A, ASPN, PDK1, ITGB1BP1, MSI1, EPOR, FGF7, SKIL, UCP1, ALK, EHMT2, GIPC1, ITGB8, IL4, FGF10, FOXD3, PAX7, ADAM10, ADRB2, DLL4, DPP4, SHH, IL1B, DACH1, EIF3M, BMPR1A, SREBF1, SOX1, B2M, SOX18, CCN2, HOXA13, KREMEN1, ARID2, SOX9, CD2AP, CCL18, HOXC4, LTBP4, ITGB1, CDH5, CHADL, PLCD1, SPI1, FGFR4, HOXD8, ATP8B1, TRIM28, SMARCA4, GSK3A, PIGR, NPPC, EPHB4, B4GALT1, COMMD1, PGR, PIK3CA, EAF2, HRAS, MMP13, TAL1, CTBP2, CNR1, SOD1, SIX5, CEBPB, CCKAR, GNRH1, ITGAM, FGF1, FBLN5, KLF4, GPR34, EGLN1, ISL1, SPRY2, EFNA3, MNX1, GPAT3, UBE3A, GFRA2, PHLPP2, KIF3A, FSHR, ZNF224, OR10J5, TBXA2R, DGCR8, TAC1, NOTCH4, PRDM5, SRPK3, COCH, INHBA, MTDH, CETP, JAG1, PTPN3, USP21, SFTPA1, RRP1B, CIDEB, CUL4B, TDO2, NR4A3, HIPK2, PRKAA2, FOXL1, TFDP2, PPP5C, PPARG, GLI3, TBX6, BMP4, ESRP1, ABCE1, PABPN1, ACOX1, TIMM50, ATIC, TRPC1, ATF7IP, CLEC16A, TCF3, MYOG, PHIP, VDR, PSMB9, APLNR, LGR4, EAF1, PTEN, PPARGC1B, GATA3, PPP1R3G, LCAT, ICAM1, BCAR3, EVA1C, EYA2, SP3, SOX21, SLC19A1, E2F1, MAPK8IP3, TWIST2, PSMC4, FGF21, NR6A1, KCNN4, NRG1, PLEKHO1, LRP6, EIF4G2, RGS2, TP63, NCOA3, IL6, ADA, AVP, LAMC1, ARSA, KCNQ4, FOXE1, NOTCH1, MIA, CCND1, HSP90AA1, TWIST1, TGFBR2, MED1, AXIN1, AR, FOS, SOX4, SIRT1, HSD17B13
Column: 13072_2017_126_MOESM3_ESM.xlsx-IPA_upstream_regulators-Upstream_regulators
Caption: transcriptional and developmental processes were enriched, such as pathways involved in pluripotency, TGF-β, Gα 12/1**3**  Additional file 3. A Microsoft Excel spreadsheet that contains all the DMRs and IPA output for MEHP

Paper: PMC5389146
